Paper: PMC11462742
Source: Rummagene, which extracts columns of genes from supplementary tables. Genes are given as human symbols even where the study used another organism, and not in the table's order.

Column: 12868_2024_Article_903.nxml-Table_1-Gene
Genes (5): GAPDH MAP2 BDNF SYP AIF1
